Paper: PMC9533069
Source: Rummagene, which extracts columns of genes from supplementary tables. Genes are given as human symbols even where the study used another organism, and not in the table's order.

Column: fgene-13-984297.nxml--ID
Caption: minimal partial likelihood deviation when the number of genes included was 8 (Figures 3D,E). **Table 1**  Eight genes were identified by lasso regression to construct a prognostic modelRAD21NBNPRKDCMAP2K2RIPK2BOP1POLR2EGPX4
Genes (8): BOP1, GPX4, MAP2K2, NBN, POLR2E, PRKDC, RAD21, RIPK2
